Source: Rummagene, which extracts columns of genes from supplementary tables. Genes are given as human symbols even where the study used another organism, and not in the table's order.

Genes (7): ACSL1, ACSL3, ACSL4, ACSL5, BSCL2, GPAT3, GPAT4
Column: JCB_202005026_TableS1.docx-0-Target
Caption: synthesized by Japan Bio Service, Inc. Target nucleotide sequences of siRNAs are shown in **Table S1**  lists siRNA sequences  Click here for additional data file

Paper: PMC7737703
